Paper: PMC10824691
Source: Rummagene, which extracts columns of genes from supplementary tables. Genes are given as human symbols even where the study used another organism, and not in the table's order.

Column: mmc2.xlsx-Supplementary_Table_1-Kinase
Genes (6): CHKA, CSNK2A1, EGFR, INSR, PRKDC, PRRT2
